Paper: PMC10199139
Source: Rummagene, which extracts columns of genes from supplementary tables. Genes are given as human symbols even where the study used another organism, and not in the table's order.

Column: main.nxml--Target_protein
Caption: containing 1A, and tyrosine kinase 2, etc. The top dysregulated proteins are listed in **Table 2**  Top protein changes in sport-related concussionUpregulatedEPB41APOEAPOE.2APOE.1MMP3CRYZL1MICBAPOE.3CHIT1APOA1S100A12APODIGFBP2VWFATP5BDownregulatedSNCACXCL1CXCL6SH2D1ATYK2ADSLXPNPEP1APOBCGA.TSHBCSF1RCDH3UCHL1NID1CHRDL1KLKB1
Genes (26): XPNPEP1, SH2D1A, CRYZL1, MMP3, ADSL, APOA1, ATP5F1B, CXCL1, CHIT1, CXCL6, EPB41, VWF, MICB, TYK2, SNCA, NID1, APOB, CDH3, APOD, IGFBP2, S100A12, APOE, KLKB1, UCHL1, CSF1R, CHRDL1

Column: mmc2.xlsx-Control_vs_Concussion_6h-Target
Genes (64): TPSB2, FABP3, TFF1, HIPK3, DCTN2, CA3, TNNI2, PGM1, CHKB, ADGRG5, SNRPF, PTHLH, VWF, MICB, IL36R, PDE11A, CBX5, FGF9, PLA2G2A, PLCG1, OPCML, HJV, ALB, GDF15, BCAR3, TIMP1, CNDP1, CSRP3, MMEL1, TNFSF8, TNNT2, DCTPP1, TGFB3, NMT1, DDC, PIGR, HSPA1A, STC1, EFEMP1, S100A12, PLAUR, CXCL6, SAA1, CCL7, GDF11, KLK5, IL1RN, HAVCR2, BMP1, BIRC5, JAM2, PAK5, CMPK1, KIR3DS1, CSF1, TP53, MATN3, PECAM1, IGFBP2, TXNDC12, IL6R, DKKL1, IL17RB, CA9

Column: mmc1.xlsx-Control_vs_Concussion-Target
Genes (304): IL17RA, CCNB1, TNFSF8, GDF11, LIN7B, IGFBP3, IL1RN, PLA2G5, MMEL1, FGFR1, IL1RAPL2, GRAP2, BCAM, PRSS27, CD4, EGF, SPON1, IL20, ERAP1, BCAR3, CLC, STAB2, FGG, GCKR, KLK11, PRSS22, ICAM2, CFD, DNAJC19, EPHB2, CSF1, IGF2R, CD55, EPB41, TYMS, TMPRSS15, GDF5, TNFRSF8, CD38, DSC2, XPNPEP1, OCIAD1, CDH5, ACVR1B, ENTPD1, LGALS4, SNCA, ANGPT2, BIRC5, NID1, S100A12, RELT, ISLR2, CTSC, CAMK1, SNRPF, EPHA2, CLU, IL1R1, TYK2, PLK1, ADAMTS4, GFRA3, AGT, VSIR, IL34, NTRK3, HCK, PSMD7, TPO, TXNDC12, KLKB1, UCHL1, APOA1, CPB2, PSMA1, GDF15, CXCL1, ADAM9, EFNA5, DYRK3, ALCAM, LRRTM1, ADGRG5, TNFRSF19, XCL1, APOE, BMPR1A, AHSG, PDE7A, PDE4D, CD70, C1QBP, CXCL8, CDH3, FN1, ARTN, ESAM, IFNA2, CD244, MAPK9, IL22RA1, SERPINA3, FSTL1, CLEC4M, ADSL, TNFRSF10D, CYP3A4, KIRREL3, SLITRK1, IL12RB1, KLRF1, CBX5, CKAP2, BCL2L2, IL1R2, NCR2, CADM1, OSM, AURKB, RBP4, FGF4, ADAMTS5, CHST6, HBEGF, TNFRSF13B, FCN2, VEGFA, MDM2, IGFBP2, TP53, FGF8, CD59, IL4, ALB, FGFR3, APOB, GZMB, SERPINC1, PLA2G10, CTF1, EFNA3, PIAS4, PTHLH, CSF3R, DDR1, MAP2K1, CHIT1, MSR1, ANGPT4, TLR4, NTRK1, NANOG, PPP3R1, OPCML, IL17D, TGFB3, CCL8, YES1, TNFRSF4, TPSG1, JAG1, IL15RA, FAM107A, ERBB4, APOD, CMPK1, IGFBP4, S100A6, CHEK1, DKKL1, TACSTD2, JAM2, CD80, TNFRSF11A, DLL1, BMPR2, BRF1, PROS1, MRC2, TNFRSF10A, IFNG, SMOC1, MMP17, NR1D1, SPHK2, IL5, MICB, TG, KEAP1, PTN, CDC42BPB, ABL1, ENTPD3, JAK2, LDLR, LRRTM3, LYZ, FGF1, SLAMF6, STX1A, CD22, ATP5F1B, CA7, DPT, IL10RA, PAK5, DCTN2, LTBP4, ICAM3, CD86, LCORL, EPHB4, MAP2K4, IL36R, NTF4, SEMA6B, SERPINF2, NTRK2, CD207, MMP3, HK1, KAT6A, FGF9, LMNB1, GDNF, IFNL2, TF, GP1BA, IL2, EFEMP1, TIMP1, IL6ST, FGF12, OLFM4, KLK14, IL17B, MST1R, IL17F, PLAUR, CRYZL1, SH2D1A, VWF, EFNB2, NBL1, IL10RB, LRRK2, CA10, IL37, KRAS, CHRDL1, CNTF, FAP, PLCG1, ENG, CDH15, PPIB, SEMA6A, CFP, TNFSF15, LTA, PLG, KLK6, PDE2A, CD300C, ITIH4, ASGR1, IL18RAP, DLL4, FCER2, C2, TFF1, SLC25A18, CXCL6, DSG1, AGR2, NEGR1, CPE, UNC5D, EFNB1, SET, MRC1, IGF1, PTPN2, BIRC7, PAK3, TK1, MATN3, CST3, FSTL3, PLA2G2E, FGF17, GSN, YWHAE, BSG, NPPA, CSF1R, BMP10, CHGA, CD93, PECAM1, GFAP, NLGN4X, CNTFR

Column: mmc3.xlsx-Control_vs_Concussion_after_6h-Target
Genes (636): KPNA2, NME2, ADAMTS4, HBEGF, TNFRSF10B, SNCA, DDR1, HS6ST1, SYNCRIP, HDAC8, F10, BMP1, ESD, NR3C1, ARG1, CNTN4, TNFSF9, TNFRSF10D, CXCL1, LCK, COL18A1, UNC5D, BMPR1A, DSC2, GNS, MFRP, GZMH, CTSV, IL22RA1, TNFSF12, IL5RA, PDE4D, AMN, LYPD3, CD22, EFNA3, RXFP1, IL7, CFD, HSD17B1, BGN, CDC42BPB, MPL, BIRC5, CD59, CCL1, SOD3, CASP2, MUC1, TNFRSF14, PES1, PTPN2, ROBO3, IL36R, MET, LRRTM3, TNFRSF13B, CKAP2, ACE2, BIRC3, PDGFRA, IL6ST, BIRC7, OSM, LRRK2, SCARF2, RSPO3, SHH, BST1, TNFRSF21, DDC, CLU, FCN2, PRLR, FUT3, CD33, CTSA, CST5, PROC, S100A12, TPM2, CSF3R, CCL18, CRLF2, ERBB4, OPCML, FGF8, INSR, ISLR2, SERPINC1, CSF1, SLITRK1, NBL1, TYRO3, KRAS, CNTFR, OAS1, TNFRSF6B, PSMA1, EGF, C7, AHSG, ANXA5, SORCS2, FGFR1, LRP1, CD55, ALCAM, CDH15, IGFBP2, CST3, MATN3, TNFRSF19, EPHA5, NR1D1, CPE, CCL24, EPHA2, CRYZL1, TNFRSF11A, KAT6A, SERPINE1, EFNA4, DPP7, DYRK3, EGFR, HTRA2, PLK1, DKKL1, TGFB3, ENG, PAK3, RGMA, JAM3, CHRDL1, BCAM, FCER2, FSTL3, DPT, KLK4, MST1R, CALR, CX3CL1, KLK6, ITIH4, LCORL, CLC, SLITRK5, SLAMF6, P4HB, MYC, PIK3CG, PDE7A, CPB2, FAP, SERPINA7, SERPINF1, CFHR5, IL37, NCR1, CD244, CNTF, CXCL6, MAPT, NAMPT, TGM3, NCAM1, UBC, LDHB, TNFRSF17, EPOR, CA7, PTEN, MRC2, HSPA8, JUN, JAG1, TPI1, SERPINA3, GPC2, LTBP4, CTLA4, YWHAE, CMA1, SEMA6A, IL10RA, IL15RA, FGF12, IFNA7, NTRK1, CHST2, CD226, AMIGO2, LMNB1, KNG1, BMP7, TGFB2, TXNDC12, SNRPF, IL1R2, IRF1, CTSE, RAD51, CDH1, CD70, ASGR1, TNFRSF8, USP25, KLK13, CD38, ALB, TLR2, TNFRSF18, GP1BA, CDH6, HK1, CDH3, ADAM12, BCL2A1, FLRT1, ADAMTS5, C6, IL12RB1, IL3, PLA2G2E, SIGLEC6, LTA, CCL3, ARTN, CD5L, LIFR, NUDCD3, IL17B, NOG, MAPK3, PTHLH, NLGN4X, MMEL1, HCK, EFNA5, EFNB1, CNTN5, C1QBP, CD93, TK1, SECTM1, SPON1, ACY1, LAYN, TNFSF15, GRP, DCTN2, CLEC7A, ICAM2, MICB, CSNK2A1, TIMP2, CHGA, EPHB6, GFRA3, NPPB, CMPK1, PTPN6, ADGRG5, KLKB1, MAP2K4, CD86, XPNPEP1, BMPER, IL20, CSF1R, NEGR1, MMP17, TNFRSF9, ESM1, APOE, GDF2, IL18RAP, TNFSF18, IFNB1, MMP2, ERAP1, MRC1, AGR2, LTA4H, KYNU, HHLA2, FGF9, TP53, PTH, APOA1, EPHB4, CLEC4M, NTRK3, IL2, IL10RB, AGT, IL17A, CTSH, PDIA3, IFNL2, IL2RA, SERPINA4, C3, MED1, ADIPOQ, CA4, BSG, IL12RB2, EPB41, PLA2G10, IL24, CD109, PAK5, NCR3, SIRPA, LGALS9, CCL8, SERPINA6, GCKR, KLK7, ADAM9, CHL1, DYNLL1, CD177, IGFBP4, HRG, APOD, TMPRSS15, IL36A, NACA, BMP10, IL5, SEMA6B, PLCG1, PDE3A, IFNL1, FGFR3, GAS1, CA10, CAMK1, FGF4, KRT18, TFF2, EFNB2, PRKCD, GFAP, SMOC1, SCT, NANOG, GSN, GREM1, EFEMP1, LGALS4, KLRF1, JAML, CD300C, GPI, PLG, FAM107A, FTCD, ANK2, CXCL8, CST2, ADSL, PIAS4, ACVR1B, LIN7B, APOB, AURKB, PCNA, OCIAD1, DNAJC19, NRG1, UBE2G2, TFF3, SET, CXCL5, REG1A, ICOS, SPP1, EPHB2, STAB2, VTA1, VTN, CCL13, NTF4, TBP, SPTAN1, PIM1, KEAP1, GZMB, PGF, IL17D, FGF10, LRP1B, WNT7A, PEX5, CDON, SCARF1, FN1, HIF1A, GHRL, TLR4, CXCL16, IL13, CHEK1, SELL, DSC3, ATP5F1B, ABL2, ADAMTS13, IL4, TSLP, ENTPD3, STUB1, TNFRSF1B, ROR1, CHST6, STX1A, PPIB, RPS27A, FCRL3, ESAM, IL1RAPL2, BCAR3, IL1RN, S100A6, GDNF, FGF1, VWF, CDC37, ABL1, TIE1, ICAM3, TNF, TGFBR3, LRRTM1, UCHL1, PLA2G5, ENO1, HPGD, PI3, CDH5, LMAN2, SCARB2, MASP1, TNFRSF10A, FRZB, KLK14, BCL2L2, EPHA1, PLA2G7, C2, TF, AGRP, FSTL1, CTSC, IL17RA, HSPA1A, PCSK7, ANGPTL3, PON1, CCL14, EDA2R, JAM2, IL34, CRELD1, NID2, AZU1, IGFBP3, NRG4, IL27RA, IGF2R, IGF1, GDF5, HMGCR, FCN3, MAP2K1, CYP3A4, TNFRSF4, XCL1, VSIR, ERP29, STK17B, CD84, MMP3, LY9, CD207, TNFSF4, IL7R, LILRB2, TGFB1, REG4, CCL4L1, IFNGR1, CD80, CTSB, GRAP2, NOTCH1, GSTP1, IL17F, CDNF, CEBPB, DSG1, PSPN, CD63, RBP4, LYZ, CBX5, CCL27, MDM2, CD4, ANGPT4, EIF4A3, PROK1, KIT, FGF18, YES1, CRIPTO, BTC, LGALS8, TPSG1, MB, DLL1, SPHK2, IGF1R, PDE2A, TFPI, CNDP2, ERBB3, CFP, JAK2, PECAM1, TACSTD2, IL9, LTBR, ENTPD1, TNFSF8, EPHA3, EFNA2, PTPN1, XRCC6, NTRK2, BRF1, IL10, HAT1, TNFSF11, OLFM4, PSMD7, SERPINF2, MBD4, CHIT1, FGFR2, MMP8, CFI, MAPK9, BMPR2, VEGFA, IL11, ADGRE2, F2, FLRT2, TFF1, MSLN, KLK8, RELT, NCR2, IL36B, IL20RA, FLRT3, PRSS22, CRISP3, PLXNB2, AMH, IFNA2, CD27, SLC25A18, CADM3, PLAUR, SERPINA1, PTN, DDR2, CCL26, PPP3R1, PRSS3, COL23A1, TYMS, IFNAR1, IFNG, PROS1, CYCS, DLL4, KIRREL3, HNRNPK, NPPA, NID1, FCAR, NTF3, CTF1, TAGLN2, GDF15, METAP2, TPO, ANGPT2, TG, LDLR, A2M, TYK2, MAPK1, FGF17, RPS6KA5, RPS3, PRKCG, PRSS27, KLK12, FGG, MMP7, IL1R1, FAM3B, FLT3LG, CCNB1, MSR1, CST6, KLK11, TIMP1, SH2D1A, CADM1, IL6, EFNB3, ARSA, APOM, CAT, GDF11, NOTCH3, RSPO4
